Paper: PMC11366575
Gene lists read by software from the paper's tables and supplementary files (Rummagene). Names were converted to human gene symbols, whatever the organism studied; row order is not kept.

Column: fimmu-15-1441908.nxml-Table_1-Gene
Genes (9): IFNAR2 JAK1 IRF9 STAT2 IRF7 IFNAR1 MX1 GAPDH STAT1

Column: fimmu-15-1441908.nxml-Table_2-Gene
Genes (12): IFNL3 IRF3 JAK1 STAT2 IL10RB IFNAR2 GAPDH IFNLR1 STAT1 IRF7 IFNAR1 IRF9
